Paper: PMC9804409
Source: Rummagene, which extracts columns of genes from supplementary tables. Genes are given as human symbols even where the study used another organism, and not in the table's order.

Column: JBM-111-45-s001.docx-0-Upstream_Regulators
Caption: related to the differentially expressed proteins examined in the SAE‐Ti versus C comparisons (Table **S3**)  Table S3 Upstream regulators analysis by IPA. The osteoblast‐related statistically predicted upstream molecules based on the differentially expressed proteins (SAE‐Ti vs. C) are showed in terms of z‐scores. This parameter takes into account that the prediction on the activity of a molecule is statistical by a right‐tailed Fisher's exact test and if this molecule is activated or inhibited. Positive z‐scores values (in red) displayed the predicted activated molecules and negative values (in green) the predicted inhibited molecules. The higher the z‐score value (in absolute value), the more statistically inhibited/activated the molecule is. Iz‐scores I > 2 values are considered significant  Click here for additional data file
Genes (52): ADAM10 ALDH2 ATF4 COL5A1 COL9A1 CST5 DDX5 EGF EGR2 EIF2AK3 ERN1 ESRRA FGF10 FOS FOXC2 IFNG IGF1 IGF1R IL10RA IL1A IL4 INSR JUN KDM5A LARP1 MAP2K5 MAP4K4 MKNK1 MLXIPL MSTN MYC NRF1 PLA2R1 PPARG PRKCA PTGS2 QKI RHOA RICTOR RUNX3 SCAP SMAD3 SNAI1 SOX4 SPP1 TGFB1 TGFB3 TP53 VEGFA VHL WNT3A XBP1
